Source: Rummagene, which extracts columns of genes from supplementary tables. Genes are given as human symbols even where the study used another organism, and not in the table's order.

Genes (21): GJA1 GJA10 GJA3 GJA4 GJA5 GJA8 GJA9 GJB1 GJB2 GJB3 GJB4 GJB5 GJB6 GJB7 GJC1 GJC2 GJC3 GJD2 GJD3 GJD4 GJE1
Column: v1.xml-Table_1-Unnamed_1

Paper: PMC3501836
